Paper: PMC10684203
Gene lists read by software from the paper's tables and supplementary files (Rummagene). Names were converted to human gene symbols, whatever the organism studied; row order is not kept.

Column: ct9-14-e00630-s008.docx-0-RHI_Week_12_Week_52
Genes (18): TNC, BHLHE40, ITGA5, PLAU, LAX1, PRDM1, FAM20C, IRF4, CADM1, MMP14, MZB1, ZBP1, MMP9, CENPV, CHST15, SERPINE1, WNT5A, F2R

Column: ct9-14-e00630-s008.docx-0-Mayo_score_RHI_Week_52
Genes (20): WNK2, WARS1, S100A9, IDO1, CTSC, TRABD2A, FCGR2A, PLA2G7, AIF1, MMP12, ZNRF3, ANXA1, MAML3, PDE4B, CXCL8, FCER1G, WNK4, CXCL9, IL1B, TGFBI
